Paper: PMC2211495
Gene lists read by software from the paper's tables and supplementary files (Rummagene). Names were converted to human gene symbols, whatever the organism studied; row order is not kept.

Column: 1471-2164-8-411.nxml--Gene
Caption: biological pathways induced by F3 in THP-1 cells. In this study, four pathways, including TNFR**2**  Differentially expressed genes of F3- or LPS-induced THP-1 cells using oligonucleotide microarrayTNFSF10*TNFRSF10B*CASP8*CASP10*BIDBCL2*CYCSAPAF1CASP9CFLARFADD*TRADD*TRAF2RIPK1*MAP3K14CHUK*NFKBIA*NFKB1*BIRC2*CASP3*CASP7*DFFBDFFACASP6*LMNAGAS2SPTAN1TNFRSF1ATRAF6TLR4IRAK1MYD88IL1AIL1BMAP3K7IP1MAP3K7MAP3K1IKBKBIKBKGRELALTATNFRSF1BTRAF1TRAF3TANKDUSP1IKBKAPTNFAIP3TLR2CD14LY96TOLLIPEIF2AK2SITPECMAP3K7IP2MAP2K3MAP2K6MAPK14MAP2K4MAPK8JUNFOSELK1
Genes (48): APAF1, BID, CASP9, CD14, CFLAR, CYCS, DFFA, DFFB, DUSP1, ECSIT, EIF2AK2, ELK1, ELP1, FOS, GAS2, IKBKB, IKBKG, IL1A, IL1B, IRAK1, JUN, LMNA, LTA, LY96, MAP2K3, MAP2K4, MAP2K6, MAP3K1, MAP3K14, MAP3K7, MAPK14, MAPK8, MYD88, RELA, SPTAN1, TAB1, TAB2, TANK, TLR2, TLR4, TNFAIP3, TNFRSF1A, TNFRSF1B, TOLLIP, TRAF1, TRAF2, TRAF3, TRAF6
